Source: Rummagene, which extracts columns of genes from supplementary tables. Genes are given as human symbols even where the study used another organism, and not in the table's order.

Genes (5): SHD, DSC3, TNR, TPR, CHST3
Column: main.nxml--Abbr
Caption: The generalized linear model for assessing bias related to the type of sequence (see **Table 7**)  Generalized linear model results for the method's performance per each metric depending on the scanner sequence expressed as p-value (F-test between all site coefficients in a regression model). Values with p<0.05 (in bold face) mean that the image quality has an statistically significant influence over the performance of this metric and method. Dice similarity coefficient (DSC), mean surface distance (MSD), Hausdorff surface distance (HSD), skeletonized Hausdorff distance (SHD), skeletonized median distance (SMD), true positive rate (TPR), true negative rate (TNR), positive predictive value (PPV), Jaccard index (JI) and conformity coefficient (CC)DSCMSDHSDSHDSMDTPRTNRPPVJICC

Genes (6): TNC, CHST3, TPR, DSC3, SHD, TNR
Column: main.nxml--Unnamed_0

Paper: PMC5440179
